Source: Rummagene, which extracts columns of genes from supplementary tables. Genes are given as human symbols even where the study used another organism, and not in the table's order.

Genes (2225): NSUN4, NUF2, CCR10, SLC15A2, AK2, TPBG, MMP27, ANO1, HACD1, SPNS1, ZBTB40, BMP2K, RHNO1, PCDHGA10, ACOT1, FZD10, SIPA1L2, STK35, EMILIN1, DPP3, RGS5, GPATCH11, ZNF532, COL6A1, SAT1, SNED1, SLC16A1, GTSF1, SLC2A10, ATP8B1, H1-0, CDC42EP3, ANO4, ANKRD6, UBE3C, ZWILCH, HEY2, NAA50, KCNC4, RIMKLB, PINLYP, RTP4, ZNF26, MREG, TIMM21, HSPA2, CMKLR1, LRIG1, PPARG, EZH2, WRNIP1, HLX, ANKRD50, PDIA3, SFXN1, CNTN1, USP6NL, MBLAC2, TECR, MRPL16, EEA1, KCNK15, LAYN, CREM, USP38, GPSM2, LMO7, C1QTNF6, HENMT1, NT5E, C2, NRP1, COL15A1, ZNF578, IER3IP1, TGFB2, MIB2, HIGD1A, ACSM2A, ARHGEF40, PDE1A, ZNF747, MRPS23, AFAP1L2, MAPK11, TMEM101, PTBP3, SEPTIN4, SURF4, RPL26L1, KIF11, TVP23A, TXNDC17, MRS2, PLEKHH1, LGMN, RSRC1, GANC, ARPC5L, EXOC3L1, MAF, PCDHB6, PTN, WNT5B, ACO2, PDGFA, SPOCK1, KPNA1, PNPLA3, ITGA2, GUCY1B1, GPR137C, SLC31A1, SKA2, ENG, TIMM8B, PKNOX2, SLC25A11, TNNT3, ABCB6, RWDD2B, CPS1, RCBTB1, CTNNB1, DEFB132, FADS2, ABRACL, CENPN, PEX13, MAP6D1, ANGPTL8, SORD, GPR158, MYL6B, HIVEP3, SATB2, TMEM182, PLRG1, PLN, COL1A1, DOLK, PDSS1, BPNT2, RALYL, IVNS1ABP, ETNK1, GM2A, MCRIP2, TMT1A, ECHS1, APOO, DCLK1, KBTBD7, LACC1, ATP8A2, DNAJC8, EVA1B, DEF8, THBS2, SLC40A1, HEPACAM, MTARC2, LOX, PNMA8B, TDRKH, FDPS, TTC39A, TPSAB1, FXYD6, SPINK2, ACLY, INO80C, NKIRAS2, GTSE1, PNMA2, NUP160, AMER2, EGR1, RPP14, TMEM51, L1TD1, SLC12A8, RPS21, PPIC, LRFN3, KCNAB1, SMAD1, RASGRF2, TMTC2, PNPO, SLIT3, CLMN, ENOSF1, COL6A3, SNRPD1, NCAPG, SRD5A3, C3orf80, PRKCD, SLC25A20, DKK2, DDX49, SHLD1, TIAM1, ENPP3, ARL17A, COPS7A, YBX3, MPV17L, CACNA1A, SPATA7, H4C8, MDM2, RHBDL2, ZNF567, ZNF827, SHC3, NDUFS1, TMEM17, AEBP1, TADA1, ULBP2, PTRHD1, CPT1C, SULT1A1, LUM, NEK6, UNC13C, ACADL, MRPS11, SSR3, ARHGAP8, ARMH4, SPAG4, ZNF138, TRIM9, CBX5, TMEM44, BAALC, ZNF718, MGP, GOLM1, BEND6, RASGRP3, ENSA, MTMR6, PDK3, BMPER, MMP19, FN1, CLIC5, PRICKLE1, MME, ADAMTS3, MEF2A, DCBLD2, TENM4, SDS, FKBP3, PGP, SCN3A, TLE3, ADCYAP1R1, FOXS1, GPRIN3, TPP2, DNAAF2, SERPINA3, IGF1, SLC25A16, KCTD14, CLGN, USP46, GPC6, RIPOR3, FSTL1, PSPH, DNM3, ADCY1, BCKDK, IDH1, IGSF10, CDH23, ADCYAP1, SCLY, EFHC1, ATPSCKMT, HIC1, C1QC, WNT5A, NREP, COL6A6, HDHD5, OSR2, APLNR, RNPC3, CDR2L, DIO2, BACE2, CYP46A1, ERLIN2, EDRF1, MMP16, TM2D2, TMEFF2, SEC22A, CKMT2, HSPB7, PTER, FLRT3, GUCY1A2, EEF1D, TIMM50, AKIRIN2, C10orf90, MPHOSPH9, IFI27, AP4S1, MAGOHB, ALYREF, FOLH1, TMEM25, TMEM268, TAF5L, FAM162B, PRCP, CD109, TMEM98, LTAP1, SRR, C9, C11orf24, NDUFAF5, CRISPLD2, SDSL, NAP1L5, CALCRL, MECOM, CPSF2, SCFD2, PON3, HOXD1, PRL, COL5A3, FZD2, NAP1L3, TACR1, F10, MTX2, RIN2, PHACTR1, KIF18B, CDC23, PRDX2, ZFP30, ST3GAL6, SYNJ2BP, E2F7, RBM24, CLIC4, RNLS, INMT, COL25A1, RAD51AP1, FIBP, EIF1AD, PARP12, COA1, EBF3, DCTN2, LRRC8D, IL15, HELLS, ZNF777, CDH11, KCNRG, P4HA1, CYB5B, SLC9D1, KIF20A, DCN, SAMD9L, COQ6, PTGDS, KIF4A, SFRP2, IRAK1BP1, TRPC4, SNRPE, ITGA6, OAZ3, COL14A1, TCEAL7, ABCB4, PTGFR, TMEM69, SLITRK6, ANKRD13C, AGT, NME1, NDC1, CLMB, IDH2, TLR7, TET1, CASQ2, GNB4, DDX60L, TSC22D1, UTP11, SEH1L, RAB5IF, IFT81, ADPRH, RPL35A, AVPR1A, SZT2, MRC2, TP53I3, NLRX1, CCDC80, CBLB, ARID4B, TTK, KCNT2, RAD51B, LINGO1, BCAS1, NPEPL1, DPYSL3, NFE2L3, CDC25C, SLC25A12, SHC4, OAF, PLCB1, TMSB15A, PLP1, COMMD5, PRDM1, ATP10D, GPR82, FANCD2, OSBPL10, ADAMTSL1, RRP36, SAMD13, GDE1, PRSS35, LRP6, ITPRID2, CTSK, GYS2, PLOD1, DZIP1, CRH, DENND2A, ADH4, DCTN4, CADM1, SNAP25, MIPEP, CFAP46, DIRAS3, RPL38, ENTR1, SSTR2, RFX7, CBX2, ZCCHC10, ABHD15, CAPN5, GPR85, PFN4, VIPR1, TENT5A, PIGK, PCDHB14, CYP3A7-CYP3A51P, TNFRSF4, LRATD1, NDST1, AIFM1, MYO5B, C1QTNF9, NEURL1B, TIMM29, ITGB8, RGS16, SCN4B, PTPRO, CDH13, MYOCD, TSPAN11, GULP1, MOB3B, NOTCH3, COQ9, QPRT, ZNF611, DENND2B, FBXW2, COL16A1, RASL12, ASB9, CENPF, PDE3A, STAM2, MRPL35, B4GALT6, ATAD2, ENPEP, GPR161, RBP4, ABHD11, MEOX2, KCNA5, DNMT3A, ITM2A, ZC2HC1C, KCNS3, PDE1C, CFAP300, ARHGDIA, SOWAHA, CSNK1A1, ST3GAL2, RBBP9, PALLD, ASPN, SEC24D, PCOLCE, HEATR3, ITGA9, AOPEP, HS3ST1, CA12, MFAP5, OSTC, ABHD4, ANGPTL1, TM4SF1, CD84, LY6H, OAS3, UHRF1, COPZ2, AKT1, RTN4IP1, STK39, DYSF, EOLA1, BOLA1, ARSA, IER5L, MEAK7, NTRK3, PTPRG, GPM6A, SELENOP, FBXO32, ABCA1, BDH2, IFI6, TULP1, MYO1B, SGCB, SMPDL3A, TSPYL5, TK1, HILPDA, MED8, SFXN4, TMEM106B, NCBP2, MMAB, KIF18A, CISD3, METTL8, CADPS2, PDLIM2, TRAF5, FKBP14, MANEA, ZNF362, H2AX, ACSL1, R3HCC1, PPM1B, UQCRQ, NME5, SLC35H1, PON2, ZC2HC1B, IFI44, UQCC5, PLPP5, TBC1D24, SGIP1, TYMS, SGMS2, DNMT3B, TRPC6, UQCRFS1, F2R, MRO, TCHH, OCEL1, TRPC4AP, DESI2, ACTG2, CDK5, TACO1, PRLR, PPIB, C7orf25, OSBPL3, APOOL, HACD3, CDH8, NXN, WDFY3, DHRS11, PIGW, ZNF738, DTWD1, CDK14, RFTN2, CST3, MFN1, LYPLA1, ZDHHC21, ANKRD39, DNAJC12, PRMT6, PSTK, MSTO1, DEPDC1B, MUSTN1, ACVRL1, ARRB1, PRKG1, CDC6, DSN1, TBX18, MX1, SH3RF1, NR2F2, CPXM1, SLC39A11, ATP5MJ, NRDE2, DNPH1, PPARA, LRFN5, S100B, HK2, SLC37A4, KCNE4, PLK2, CACNB3, BGN, TIPE1, TMEM120B, CRYZL1, HUS1, CCNB2, INPP4B, LACTB, P3H1, RANBP17, CRHBP, ZNF254, KLF9, ADGRL3, CHCHD10, GPX1, AACS, DUT, TRO, ZNF223, SLC7A2, TOP2A, KBTBD8, GTPBP8, NDUFA7, ARHGEF3, CMA1, ACP2, NAT14, EME1, TRNT1, MYO16, GRIN2B, FOCAD, CENPU, MPHOSPH6, OLFM2, IRF8, CNPY2, TRIM6, CLCN4, SPIN4, CWF19L1, DAB2, TCERG1, CARS1, PPFIA3, GRIA3, SEMA5A, SYTL2, PRR16, FARS2, OPLAH, ARB2A, ACE, SPTAN1, CYB5R5, SHISA3, ECSCR, TAL2, DUSP14, STIL, SRPK2, FHL2, SSR4, SLC2A12, PRRG3, SYNPO2, HEXIM2, PPM1H, LZTFL1, FLT1, MIMS1, XXYLT1, HMMR, COL4A5, DELE1, MGAT2, TDO2, PDZD4, ITM2C, XRN1, RHEX, CCDC9B, CDC20, TBX2, VDAC1, ATP5F1D, LBP, CDS2, SERPINI1, C1QB, TTC13, CCND1, NOX4, SANBR, FBXW5, CDH5, SHOX2, SEPSECS, PHB1, COX7B, ATXN10, GDF10, TPM2, UQCR10, FJX1, ALPK2, PIBF1, IGFBP2, STARD7, GAS6, AGRN, PARPBP, ADAM32, FBLIM1, RAMP3, C1orf53, CORIN, HDAC2, PLXDC1, FKBP15, ZKSCAN7, SMOC2, PMEPA1, CPA3, TIGAR, UGGT1, WARS1, FBXL7, KCNMA1, KCNS2, FHOD1, SERINC5, FGD6, TRIB1, STAP2, BATF2, COL21A1, TNN, RBM17, TSPAN18, CCDC88A, GPR176, LAP3, NDUFAF4, DCX, PRR11, SSUH2, GFRA1, FAT1, PGM5, LARP4B, KCNA2, TIPIN, ELOA, TRIM54, NR1H3, GNB5, FBXW7, SLC49A3, ADORA3, COLEC10, SPA17, SELENOF, NAB1, SLC22A3, PNMA8A, TASP1, NDUFB2, EMILIN2, MED23, SMARCC1, FCN3, LHFPL2, ADCK2, DYRK2, TMEM107, DGKE, GABPA, HHEX, CSGALNACT1, MRAP, TRPM1, CSTB, RPN1, DLG2, SOCS6, FBXO6, TANC2, NAT1, GRIN3A, TMEM176B, DOCK1, CFAP298, SNAI2, RDX, MXRA5, SUSD2, FASTKD1, FRY, AP1S3, PCDH17, USP53, TMEM38A, SLC47A1, FRAS1, RAD51, CARNMT1, DIPK1B, SCRG1, SGCG, PCDHA2, RPL37A, TFPI2, SH3BGR, ISOC2, FZD4, NOX5, LAMP2, ASCC1, ELAVL1, TWF1, PC, COL27A1, CRABP2, HSD17B1, ATXN1, GXYLT2, GRID1, TKFC, RGS4, SLC2A4RG, CTHRC1, PWWP3B, VAT1L, STYK1, MELK, SEMA3C, GRAMD4, B4GALT7, CPA2, MMP24OS, UBXN8, MNS1, SRL, EPB41L1, CKAP2, NLGN4Y, TMEM259, RBFA, NCKAP5, NUDT6, NFRKB, PCNA, AJUBA, SLC12A2, SNUPN, PRSS23, LXN, SLC35G1, POSTN, COL13A1, SLC38A11, ACADS, RHOJ, LTF, VAV3, CDH6, MVD, SCARB2, NNT, UROS, ESR2, OXLD1, TUSC2, SKIL, UNC45B, VTA1, HLA-DMB, DOK4, PTTG1, IQCK, API5, CIT, TRNP1, OLFML3, GABRD, GGCX, MRPL55, DSTN, SGK2, TPST1, CARHSP1, CYP39A1, TBXA2R, EXOC4, CNTNAP2, ARL6IP5, ZNF35, HMGN1, DRC8, DMAC2L, NMB, EIPR1, P4HB, CCL18, LMO4, CHPF2, CLEC14A, TMEM170B, RFWD3, NRARP, SIGLEC1, C7, MRPL47, HSBP1, DTL, TBC1D31, RNF216, MRPL42, SLC2A13, MRTO4, INPP4A, TNFRSF19, AKR1B10, SMC4, IGFBP4, DZANK1, CROT, B3GNT9, RPLP2, NMNAT1, CCNE2, SH3PXD2B, VCF2, ZBTB46, MYCL, PRORP, YIPF1, CNOT9, NUDT16L1, LEKR1, GALNT16, CLDN11, EIF2B5, RUFY2, ACSM5, ENTPD1, ZNF703, COL1A2, C1orf54, CYTL1, RSAD2, ALDH7A1, MMP15, SLC38A10, C12orf56, OTULINL, SPIN3, HACD2, MRC1, B3GALNT1, KLHL10, GJC1, SCARB1, RGS13, SMTN, MRPL12, UACA, URB1, PPA2, SUCNR1, STMN1, SLCO2B1, ANOS1, STOX2, MOGAT2, PRKACB, UBE2C, SEL1L3, C17orf100, SLFN12, SFMBT2, GOT1, SOBP, PRELID1, PCDH12, FGF12, GPLD1, RAD54B, TGFB3, KRT222, NUDCD2, FYRD1, ATP6V0E2, SEPHS1, CD163L1, DKK3, RMDN3, CRISPLD1, ZNF230, MTM1, CCN4, HAS2, PLAU, ZNF544, ECRG4, NR1I2, SIGLEC6, SGCD, ALAD, HAVCR2, DDX20, ITPRIPL1, FRMD4B, MARCHF3, GNG11, ADAM33, ARHGEF9, C1QBP, SLC25A10, CISD1, MAP10, FRMD4A, DGAT2, CNTN3, KIAA1586, ORC6, ALPK3, CABCOCO1, MCM8, TEX9, GUCY1A1, ZNF599, ANKRD16, SPRY1, COQ3, MTHFSD, CHST7, COL5A1, CDK8, SRSF10, RASAL2, LURAP1L, MPI, ZNF367, SRFBP1, PTGFRN, LRRC17, TMEM163, EXD2, SLFN5, DPY19L2, UBE2J1, DPM3, GUF1, GPNMB, ARHGAP18, ATP5MC3, ABTB2, EFNA5, FDX1, MED14, SLC16A4, PLA2G4A, POLE2, RAI14, GGH, MTCH2, STRN4, AFG1L, MPC2, EDNRB, MRAS, IL3RA, C1QA, CYP2R1, EPHA3, C8orf48, AGTR1, FAM53B, COX11, PLEKHG5, GGT5, LGALS12, MTHFD2, ZSWIM6, NNAT, COL18A1, SPTY2D1, MAP2K6, PACC1, C14orf180, EHD4, PODN, XPO4, ZNF736, LYNX1, IFI27L1, HIP1, THRSP, MASTL, AMACR, SLX4IP, HNMT, KLF12, SIX1, MICALL1, HSPG2, DOCK3, SDHC, NT5DC2, SLC25A33, BHLHE22, ARHGAP6, AKR1A1, CAPN3, UQCC1, MTERF3, SYT17, ACTA2, ZBED6, SLC12A9, ZMYND15, ABCD2, IFT70A, ATF7, RFLNB, SLC41A2, ZNF114, ALDH1L2, INTS4, LAMA4, TMEM218, MYH11, PSMB5, NEGR1, ARHGAP31, KCNJ5, TUSC3, NAA38, MORN2, VASH2, BUB1B, CNTLN, ERGIC2, VEGFD, SEPTIN7, MTHFD2L, SULT1C2, UBE2T, HSF2BP, CDC25A, KITLG, CDCA3, SMIM7, HNRNPCL1, MS4A4A, IQGAP3, TIGD1, STUM, C5orf15, PIEZO2, GINS2, AP5M1, NAV3, SLC7A11, VPS33A, NBEAL1, FCN2, CLYBL, ZMYM6, TBC1D8B, BCHE, SRD5A1, CCNB1, DLG4, ATF7IP2, MTRF1, DOCK9, UPRT, CDC42EP5, SLC33A2, ARL15, TSPO, ZNF300, MECR, C9orf85, PDE7B, GSTCD, TF, CNOT3, OAS2, CLCN5, ST8SIA4, AKT2, TPX2, FAHD1, PRKDC, ALG9, PRR5, GASK1A, ADAMTS2, KBTBD11, IFT56, NDUFA13, BTD, NIPAL2, THBS4, GLMP, TIMP1, SLC25A2, SNRNP27, FAABTP, MRPS16, TRIM5, CTSB, SERPINH1, MYLIP, TMEM35A, RABEP2, DDOST, RERGL, TMEM97, PDLIM4, ZNF883, BICC1, COL5A2, EPSTI1, MDFI, ABCG2, UBP1, MON1A, FMO3, SAR1A, WEE1, ZNF670, ISG15, CKB, ACTR3C, DPP4, HERC6, DCAF12L2, MARVELD1, EXOG, CCNA2, ZNF93, CNPY4, ARHGAP22, ESD, COPG1, RBM43, TRIP13, RFXANK, ITPR2, KDELR3, ATP6V1C2, ABCC6, PGBD1, PDS5A, TBC1D1, TCTN3, C16orf46, GCSH, ETV5, TULP4, SAMD5, MYO10, FAM184B, SHMT2, DISC1, FAN1, NID2, LRMDA, HEPH, EDIL3, MAGEH1, BEX5, MCPH1, OPN3, HAUS8, DEAF1, SREBF1, LETM1, MTRES1, PIP5K1B, GALNT4, ITSN1, FAM43A, CENPW, FBLN1, TMEM176A, LYRM2, TMEM200A, MEF2C, HSPA12A, NSL1, NEK2, WDR4, CDCA7, RRM2, EHBP1, PDPN, AGPAT3, CISD2, HADHA, ITFG1, ACAD11, KCNJ8, FRMD5, RFK, CSRNP3, EXTL2, ZNF608, SSBP4, PMS1, NSMCE3, PCDH7, EIF4E, PDE12, SDCCAG8, FAP, GJD3, DUSP23, PAIP1, SLC35B4, KCNB1, PTP4A3, XYLT2, MS4A2, SLC67A2, PPHLN1, LANCL2, SPHK2, GPR137B, FFAR4, SLC25A30, TDRD9, SLC9A1, LMBR1, ERBB4, ARPP21, ZNF17, GJA9, HS2ST1, POFUT3, COPS8, CHCHD5, LAIR1, TCF3, REM1, PCDHB7, KANK4, MRPL58, DCBLD1, SLC7A3, LOXL1, BCKDHB, NLGN4X, LRP2BP, DHCR7, CDKL3, GINS1, PHPT1, CYREN, NAPEPLD, FSCN1, PRRX1, CHD1L, GPSM1, C1orf122, ASGR1, KIRREL1, CENPL, COL4A1, IGHMBP2, PSMC2, CEP295, BAG4, MALL, GALM, PFKFB1, SCARA3, MTG1, AGK, ENDOG, METTL4, WBP1L, BRIP1, DCLK3, RAD51D, ZNF286A, NSDHL, TSPYL1, PDE10A, COLEC11, SLC4A3, RHBDD3, TSPAN3, ZNF117, UBA6, HMGCLL1, GPBAR1, PAPLN, MRAP2, RAPGEF4, DHRS9, EMC9, PDHB, CPTP, FAM20A, AQP11, FADS1, ZNF101, HOXA1, IFIT1, NDUFA6, OTUB2, DPP7, ANGPT2, CDK2, HMG20A, TIMP2, GEMIN2, RITA1, UGGT2, CD28, TRUB1, ZRANB3, RCAN2, ASPH, CACNG4, TSPAN7, SPTLC3, GPD2, ATP2C1, ZNF704, NRAS, FXN, SUPT7L, THY1, WNT16, S100A16, HGF, PPARGC1B, H1-10, BMP1, PCDHB15, CSTPP1, PRTFDC1, TPD52, NSD1, APBB1IP, LAPTM4B, TMED3, SLC29A4, SPIRE1, PPIL1, SH3TC1, P3H4, INTU, MN1, GBP3, PDHA1, MIEF1, ACAD8, NEBL, OIP5, GRM1, SEPTIN8, SH2B3, KLHDC8B, SOX12, ZDHHC14, LGR5, RELN, RHEBL1, EEIG2, TAF13, CLIC2, LAMP3, TBL1XR1, ZFYVE16, ADAT2, HOOK2, DTX1, ITGA1, VASH1, HMOX1, GOPC, AHCY, TP53I11, NDC80, EBPL, CMPK2, OSCP1, ZNF680, METTL22, LAMB3, CC2D2A, RABL2A, NCLN, CACNA2D4, CCDC88C, HDAC8, LRRC37A3, PLXNA1, SLC6A1, VLDLR, IGSF3, TEFM, TRAM1L1, GPER1, MRPL50, TMEM165, ATXN7L1, PEDS1, RNF182, AGPAT4, ATOX1, ATP2A2, LAIR2, PDIA4, ZNF469, MESP1, CPE, ZNF513, GGACT, ELP6, NETO2, MINPP1, VKORC1L1, MAP7D2, LPAR1, PIERCE1, PBK, PLVAP, DNM1L, VWA1, KLHDC4, CDYL2, SACK1H, ABCD3, LMF1, RABEPK, CCDC102B, SULT1C4, IGFBPL1, STON2, KLHL13, ATOSA, MR1, FAH, SIRAL1, MS4A6A, VARS2, SHISA6, KLHL31, GPR88, B3GALT6, RBP1, MRPS28, DEPTOR, ZDHHC13, GLRX2, ASXL2, CCL13, MAPDA, RBPMS2, SLC33A1, ARSB, ELMOD1, RET, VCAM1, CFAP184, QDPR, SLC18B1, EEPD1, PODXL, NAV1, C16orf89, MPZL2, OLFML2B, TCF4, SCD, GRK5, PTPRD, COX4I2, FABP5, SLC7A6, TCAIM, MTERF2, PDZD11, FANCI, HAUS5, MICALL2, C11orf58, GLE1, SF3B1, GPX8, PKNOX1, FBXO5, ALDH18A1, MAGED4, GASK1B, ZNF658, SKP2, MFHAS1, PBLD, RSBN1L, ARL6, IKBIP, TFB1M, IGDCC4, FHL5, STING1, NSD3, NHSL1, LOXL2, HOMER3, PACRG, DACT1, PLEKHA4, TYSND1, EXOSC4, RPS11, TFDP1, PSMD9, LSAMP, LIMS3, RC3H2, VWA5A, ADD2, ZMAT3, CENPQ, SUB1, HAUS2, KIF9, PLK4, L2HGDH, SUSD5, AQP1, DBI, ADAMTS6, SLC46A1, SLC16A7, ALG13, NUDT5, EFHD1, TRIL, DNA2, NBDY, FGF7, MATN3, BBOX1, INHBA, GPRC5C, NIPAL3, C1GALT1, TRUB2, ILF3, PIGF, GOLT1B, TSGA10, BICD1, GPRASP3, TMEM45A, PITPNC1, PRMT3, CSMD1, RECK, HSPA12B, CCDC28B, TPI1, KBTBD6, ARHGAP42, CYB561, ELOVL6, HPS3, GFM1, ADAM12, BCAT1, PLPPR4, GCNT1, VANGL1, WNT2, FBXL20, PML, AMOT, NUB1, CSTF3, ALG1, RASSF4, OAS1, SMAD4, PTPRA, IDE, RGL1, ZNF713, KLB, CCNT2, ERCC8, ADA, OPRK1, SMC5, TIMM23, ZNF462, VIT, RGMB, PHLDA1, IL13RA2, SUV39H2, LAMB1, TMED5, GPX7, C1D, CARMIL1, PAICS, CLCA2, TMEM167A, EGR2, LDAH, MARCKS, MRPL27, PGCKA1, YIF1B, COG8, BAG5, NASP, MYBBP1A, FAF1, C20orf202, AGA, DLAT, APRT, HRH1, RUNX1T1, SERPINE2, DNAJC30, TMEM70, DFFA, LEPR, SLC8A1, GEN1, TMEM117, CNTN4, XRCC4, ACOT8, CTSG, SDHB, CNTNAP1, TSHR, TIMM13, GPAM, ZNF570, CYP7B1, RIC8B, SLC2A5, CHSY3, RSPH3, SPATA18, ARMCX4, GPALPP1, MRPL41, ADAP2, SERP2, SIAE, VSNL1, ZWINT, TFPI, PCLAF, NABP1, TPST2, DIPK2B, NKAIN2, HSPA9, CASTOR1, GLYAT, KNTC1, PDCD2, CYP3A5, UXS1, GPT2, DEPDC7, MTFP1, OMD, PTPRR, TXN, ETHE1, SNCAIP, E2F8, PNKD, SAA2-SAA4, FUT8, CEP70, ANAPC7, AP1S1, LRIG3, CKS2, SPICE1, SHROOM4, IDS, OGFOD1, ORAI2, DPY30, EYS, RAB7B, TRMT9B, MAN1C1, MARCKSL1, C4orf33, SCAND1, C10orf88, ALG14, CA5B, ROBO2, ZNF682, ANTKMT, ECHDC1, TEX264, CFAP410, CAPRIN1, NUSAP1, HMGN5, GDF11, PABPC4L, ALDH9A1, COQ4, LZTS1, SLC2A6, NKAPD1, ARMCX5, APOC1, AZI2, DNAJC28, GKN1, HDX, SCRN3, DUSP7, HSPA13, ANKRD44, ZKSCAN3, PSMA5, IL11RA, ELAVL2, CNOT7, ZNF792, INF2, MRPL4, COX15, POP5, OXSM, SLC1A4, MCM2, WDFY1, BTN3A3, ABCG1, WDHD1, FKBP1A, RRBP1, STEEP1, CORO2A, PDZRN4, IL17RD, SPTSSA, BBS5, CAPN6, CDADC1, CENPI, IGFBP7, ABCA9, LILRB5, RAB2A, FUCA1, CCND2, TMEM119, SLC25A48, SLC30A9, CXCL12, FAT3, DR1, COQ2, SYT11, FKBP7, KIAA0408, RCHY1, STK32A, RNFT1, OSGEPL1, CADM4, EPHX4, PPP3R2, ZNF135, MAGED2, ATG10, GJA4, DSEL, GLIPR2, ECT2, TFG, SPCS3, PDE5A, GPATCH2, NR5A2, TM9SF4, LDOC1, MMP2, NFATC4, TAF1B, AGPAT5, SOAT1, TGFB1I1, DOCK6, GGTA1, SEC22C, PPIF, LPCAT3, EPHB2, ITGA8, LRP12, CFAP251, CHIC2, RHOC, DTD2, ABCB1, PRPH2, NR2F6, PAQR7, SAA1, MDFIC, SPRED1, HIPK2, EBP, MAD2L1, DOCK10, SMC6, GATA3, PDXK, HMBS, METTL6, SLFN11, DGKI, BPNT1, ARMC8, FAM199X, MRPL19, DCUN1D5, SVEP1, UGT2B4, RALA, MBD3, FAM171B, DIS3L2, GYS1, IRAG1, DPF3, KIT, TBC1D7, JAM2, CAPS2, HHAT, LRP8, FAM20C, SLC25A51, ANTXR1, TIGD2, RUMY1, PDGFD, CFAP221, SLCO1C1, RHOU, MMAA, PCDHA1, RBM39, LSM5, ZNF235, TMEM150C, IFI44L, PLCZ1, OCIAD2, CETP, GRK3, SLIT2, TPSB2, PLXDC2, NFS1, TRHDE, ST8SIA2, UQCRB, NDP, LPAR4, GLT8D2, SMIM13, GPM6B, SLC25A34, PEAR1, FCRLB, PPP2R1B, TSLIG2, LZIC, PREPL, DHCR24, HEYL, RPE, SEC23B, HS6ST3, FRZB, TSPAN2, EBF2, CDH12, SPATA9, FRMD6, OGN, TRIM34, PTHLH, TRMT61B, PEMT, GREM2, CSF2RA, ZDHHC3, OPA1, WFDC1, MUC16, NPDC1, TMEM88, CPOX, ZNF174, ROR1, TOR1AIP2, HDGFL3, RAB34, FEM1B, FBXL13, MRPL15, PDE11A, MRPS14, DMAC1, STC1, HDC, PRDM6, SMARCE1, RNFT2, VPS13C, SEPHS2, LDHD, TBC1D32, IGF2, CDT1, NOAZFP, NR2C1, GLI2, NTPCR, NDUFA3, HMGB3, SMARCA4, SLC23A2, TM4SF18, ELOVL2, SLC14A1, MAP9, PDSS2, COL10A1, PFKM, CLEC11A, ZNF507, MRPL44, GIGYF2, ETV1, TRIM45, DDT, MKI67, KNL1, IFI27L2, PRELID3A, KCTD15, QRICH1, PKIB, FBXO22, CEP83, MCM4, SMYD3, SUOX, DCTN5, YIPF5, TNC, SLC22A17, LBH, SHCBP1, MAPK10, MRPS15, SSC4D, DCAF13, ZGRF1, OLFML1, GAS2L3, SLC18A2, RPL27A, CLN5, PTPN22, NUDT22, UCP2, ALKAL2, FASN, PRUNE2, RAB15, CENPO, CSTA, CCNYL1, ACACA, ST6GALNAC1, FAM174B, KCNMB4, ZNF382, ART4, RBM12B, STMP1, CHEK2, PGAP1, ACER3, MIA2, RFX4, LRCH2, TMEM135, UQCRH, BRD7, KIF25, ZNF43, ZNF566, CHRNA1, PTH2R, FMO1, EMCN, MRPS12, ZDHHC15, MAP3K11, KBTBD2, MYO7A, ETV6, COL3A1, RACGAP1, ELOVL5, GABRB3, PIAS2, NFASC, TRMT10A, STAB1, ENC1, POGLUT2, ACOX1, MMRN1, CLHC1, SERF1A, PRPF39, ZNF557, ZNF85, PALD1, GCFC2, CCL26, GON7, ZNF75D, SMC3, RXRB, RRAD
Column: 41467_2023_43080_MOESM4_ESM.xlsx-Figure_1-Unnamed_21
Caption: Source Data

Paper: PMC10640548 (part 2 of 3)
